Source: Rummagene, which extracts columns of genes from supplementary tables. Genes are given as human symbols even where the study used another organism, and not in the table's order.

Genes (15): RTCA, MTRF1L, SNX3, IDH3G, NMT1, COX4I1, COPS5, SMG5, SURF1, CHCHD4, SELENOK, NDUFB8, PPID, MTIF3, MAP2K2
Column: 41598_2019_54288_MOESM4_ESM.xlsx-15_Genes_Stats_4_Datasets-Gene; 41598_2019_54288_MOESM4_ESM.xlsx-HPAT_stats-Gene; 41598_2019_54288_MOESM4_ESM.xlsx-GTEx_stats-Gene; 41598_2019_54288_MOESM4_ESM.xlsx-PCAWG-Gene; 41598_2019_54288_MOESM4_ESM.xlsx-HBM-Gene; and 1 more
Caption: to find common genes across these data sets with reasonable expression stability (Supplementary Table **S3**)  Supplementary Table S3

Genes (115): INO80, DUSP11, ARMH3, RNF111, EIF4E2, SEC24B, HDAC3, EWSR1, TSLIG2, RNF10, NIF3L1, MRPL44, BRAP, PPP4R3B, CNBP, RBM45, PCBP1, MRPS5, WDR33, PPP6C, STK16, TARDBP, IK, PCNP, HNRNPL, SRP14, CUL3, MRPS15, MCRS1, IWS1, AAMP, EIF2B4, SLC4A1AP, EMC4, PPP4C, INTS14, PPP2CA, SF3B2, SUGP1, KXD1, DLST, TRAPPC3, CIAO1, GIGYF2, SDHAF2, UBXN4, RBM22, CNOT11, TMEM203, DDB1, SF3B1, SUPT7L, MTX2, NMT1, GORASP2, DNAJC7, NDUFS1, DYNLL1, AKAP8, GGNBP2, HNRNPK, ZNF143, SLC30A6, YTHDF2, SLU7, LSM12, ZNF207, FUBP3, PPP1R7, GPN1, CNOT4, PWP1, UBE2D3, SMIM7, EIF4H, DDX42, C11orf58, ARF1, BECN1, SUMO1, C1D, SRP68, SDHC, SRSF3, AAR2, COX7A2L, RAB35, AIMP1, ERCC3, IST1, NDUFA10, SSU72, FBXO38, HNRNPC, PUM1, SNW1, CHTF8, RNF7, NDUFB4, SPG21, UBQLN1, PFDN5, OTUB1, UNC50, SRSF9, RAB10, PRPF40A, ZMAT2, SLC25A3, YTHDC1, IMMT, EDF1, UBE2D2, ABRAXAS2, SMNDC1
Column: 41598_2019_54288_MOESM2_ESM.xlsx-Common_genes_CL_datasets-Gene
Caption: 13 of these, with descriptive statistics of all 115 genes found in Supplementary Table **S1**  Supplementary Table S1

Genes (106): RPS18, NOP10, POMP, CRELD2, MRPS24, CTBP1, RTRAF, MRPL21, CIAO2B, EPCAM, TBP, PCBP1, PSMC1, JTB, C9orf78, MRFAP1, PGAM1, EIF4A3, MRPS5, PARL, B2M, NELFCD, RAB7A, HEBP2, NDUFB4, UBC, VPS29, NFX1, PSMB4, MRPL16, AIMP1, RWDD1, RPL13A, GPI, MB, ABCB7, FAM32A, ACTG1, MIF, GSTO1, VCP, RPS29, GOLGA1, RPSA, NDUFB1, IFI27, GTF3A, ARL6IP4, RPS27, CNIH1, TUBA1B, RBX1, ANAPC5, GABARAP, GAPDH, GANAB, POLR2I, ACTB, RRAGA, CIAO2A, AP2M1, RPL8, SLC25A3, YWHAZ, REEP5, GABARAPL2, EEF1G, SDHAF2, HMBS, AMZ2, GPX1, RPLP0, RPS25, SNRPD2, POLR2H, HDGF, LAMTOR5, RPL41, SOD1, RNASEK, TMEM147, NDUFS3, PRDX1, TBCB, ARMH3, TRIR, SDHA, PSMB2, GPN2, RAF1, ABHD18, HPRT1, HEBP1, TERF2IP, SNRPD3, LTAP1, H2BC12, NDUFB11, RNF181, PMF1, NDUFA3, ECHS1, EMC7, CHMP2A, FIS1, RPL6
Column: 41598_2019_54288_MOESM3_ESM.xlsx-HKGs_in_Tissue_datasets-Gene
Caption: tissues93 and found 22 genes with a GC < 0.15, of which 3 (CHMP2A, VP**S2**)  Supplementary Table S2

Genes (118): MB, PSMB4, UBR2, SUPT7L, LAMTOR5, RPL41, RPL6, GPI, REEP5, CIAO2A, SNRPD3, NDUFB1, NDUFS3, SF3B2, RRAGA, TRNT1, SLC25A3, RTRAF, ACTG1, CHTOP, NXF1, MRFAP1, HDGF, EPCAM, GORASP2, CRELD2, PCBP2, NDUFB4, EIF4A3, PSMB2, NOP10, CTBP1, KAT5, GABARAP, GTF3A, UBC, AMZ2, NDUFB11, HMBS, UBE2Q1, SRP19, CNOT2, MDH1, RPS29, PRDX1, YWHAZ, BTF3, VCP, SDHA, RPL8, POLR2I, MIF, RNASEK, SNW1, SLC4A1AP, NDUFA3, CLINT1, CHMP2A, RPL13A, GGNBP2, GON4L, POMP, UXT, AP2M1, TSLIG2, TBCB, POLR2H, RPS18, NELFCD, RPSA, TERF2IP, PSMC1, RPRD2, GABARAPL2, NACA, RPS27, CIAO2B, PARK7, CNOT4, RPS25, CNIH1, SOD1, GPX1, RBM45, SNRPD2, FIS1, RNF181, TXNL1, B2M, EEF1G, RAB7A, INTS14, CDC73, MRPS24, GOLGA1, ACTB, RPLP0, IK, H2BC12, RNF123, IFI27, HEBP1, ECHS1, TBP, PCBP1, VPS29, LTAP1, RBX1, HEBP2, JTB, RBM39, PGAM1, TMEM147, GANAB, HNRNPK, EMC7, GSTO1, TUBA1B
Column: 41598_2019_54288_MOESM3_ESM.xlsx-HKG_Uniprot_and_prot_names-Gene
Caption: tissues93 and found 22 genes with a GC < 0.15, of which 3 (CHMP2A, VP**S2**)  Supplementary Table S2

Genes (42): HPRT1, SF3B2, GON4L, SRP19, PCBP2, UXT, RPL13A, GORASP2, SUPT7L, SNW1, RPL41, TRNT1, VPS29, TSLIG2, RPRD2, RNF123, B2M, RBM45, TXNL1, PCBP1, CNOT4, NACA, INTS14, UBR2, HNRNPK, MDH1, SLC4A1AP, NXF1, BTF3, CLINT1, GAPDH, PARK7, CNOT2, CHTOP, UBE2Q1, KAT5, ACTB, RPL32, HMBS, SDHA, IK, GGNBP2
Column: 41598_2019_54288_MOESM10_ESM.xlsx-Sheet1-Gene
Caption: forward and reverse primers (20 µM) (for primer and amplicon sequences see Supplementary Table **S9**)  Supplementary Table S9

Genes (40): GGNBP2, B2M, HPRT1, RNF123, UXT, TRNT1, SUPT7L, UBR2, TXNL1, GORASP2, KAT5, RPL41, IK, SF3B2, HMBS, NXF1, CNOT2, RPL13A, SNW1, HNRNPK, BTF3, RPRD2, CNOT4, RPL32, SRP19, CHTOP, VPS29, INTS14, ACTB, TSLIG2, PCBP2, SDHA, PCBP1, NACA, RBM45, GAPDH, PARK7, MDH1, CLINT1, UBE2Q1
Column: 41598_2019_54288_MOESM7_ESM.xlsx-stats-Gene; 41598_2019_Article_54288.nxml--Gene_Name
Caption: The raw data and descriptive statistics extracted are provided in Supplementary Tables S5 and **S6**  Supplementary Table S6

Genes (1723): UPRT, CEP104, UBE2W, PUM1, RMC1, VTI1B, GRSF1, SCFD2, RHEB, COPS5, UXT, TSFM, TBC1D14, PDCD10, C2orf68, ZER1, MLX, MRPS11, NDUFAF4, FAABTP, SMUG1, NDUFS7, COX6C, ERI3, COX7B, TMBIM4, THAP1, FAM174A, WDR13, MAEA, UBE2D3, FBXO48, TRAPPC11, NDUFS3, UQCC3, LYRM1, RBM15B, VMA12, MRPL37, R3HDM2, SNW1, PGPEP1, C9orf85, KIAA0319L, TRIAP1, LAMTOR3, FECH, MRPL38, TUBGCP4, KDM4C, SRP14, IREB2, C19orf25, ASF1A, NDUFB4, FAM149B1, RABEPK, ZFR, HNRNPD, RANBP6, RRP7A, VAPB, CWC22, MRM3, PDHB, VPS13A, PSMB6, POLR2E, EMC3, TMEM33, U2SURP, UBE3B, AK3, TSLIG1, NAXE, ELP4, RAB2A, LAMP1, PGAM5, PRELID3B, SGTA, SNU13, MRPS18C, MRFAP1, VCF2, TOR1AIP2, SAP30BP, CHRAC1, CUEDC2, SENP3, FLAD1, ABHD18, LSM8, CIZ1, YY1, CHMP1B, COX15, STAU1, B4GALT7, COA4, GNG5, MARK3, NCOR1, IWS1, TENT2, EPN1, HNRNPM, SLC25A11, CNPPD1, FLII, NDUFA13, MACO1, TMEM167A, RPRD1A, RAB10, NDUFS8, NDUFS1, DAD1, PSMA5, NAPG, LRPPRC, BORCS6, TOX4, PEX39, DMAC1, XRCC6, NDUFV1, ARAF, H3-3A, AGGF1, UBR2, RBM27, RNASEK, PNRC2, GRPEL1, MAIP1, PNPLA4, PEX26, PSMD12, PPP4R2, BET1L, EWSR1, RAB5C, ABI1, METTL15, EAPP, COX18, DEDD, RC3H2, GEMIN7, ARV1, CTDSP2, DCTN5, EEF1G, PMPCB, ZNF143, YKT6, EIF4EBP2, NMD3, GGPS1, METTL2B, ERP29, PSMC3, ABCE1, UBE2A, OTUD5, SLC25A46, MAF1, TRAPPC2L, TMEM14C, WASHC3, MRPL12, BCS1L, PTPMT1, MRPS21, ZNF277, RER1, ZNF24, RETREG3, MTLN, PRDX2, GRINA, OXSM, FAM120A, SUGP1, FOXRED1, SDHAF4, MRPS35, TIMM8B, OAZ2, TRAF7, EBAG9, LCMT1, ABHD13, DCAF11, NME6, CINP, MTRR, TIMM50, MKKS, INO80, COA5, SPAG7, SMIM26, VRK2, AKT1S1, DUT, SEC13, TIMM29, PSMF1, PEX10, CIRSR, PPP4R3B, SELENOT, UPF2, UBE2R2, MRPL47, RPUSD3, HNRNPUL1, BRD7, TAB2, FBXW4, MRPL16, SRP19, FBXW2, GSK3A, SPCS2, OVCA2, ISY1, DYRK1A, LAMTOR2, RNF4, AP2B1, MCAT, UBOX5, SRSF11, DPH3, DHX8, IARS2, TNKS2, FBXW5, TRIM41, KLHDC4, MRPS16, ECH1, PIGX, COX7A2L, CCDC43, ALG11, TMEM11, NDUFA1, METTL26, CLNS1A, ARMH3, RMDN3, GOLGA2, NDUFAF5, RTRAF, UQCR11, SLC25A3, FAM199X, SNRNP48, TTF1, TMEM186, TMEM219, SAR1B, MZT2B, AGPAT3, EIF3I, TMX3, MCUR1, WDR33, NDUFS5, PMM1, GET3, DNAJC15, OTUB1, SKIC3, COPG1, MAP2K5, CIAO3, DBT, FBXO28, CDC37L1, NAA60, CTNNBL1, UBE2M, SLC35E1, RPUSD4, DPP8, PDS5A, CHAMP1, SF3B1, TMEM203, VDAC2, ENOX2, MAVS, PALS1, AK6, MAGOH, FIS1, BORCS5, MCTS1, PSMC5, TIMM23, ENSA, LSM3, UQCC1, SURF1, EXOSC1, VPS51, MRPL20, SDF4, NOAZFP, MAPKAPK5, UQCRFS1, PEX19, FBXO9, SELENOS, ACIN1, SAP18, EMC7, ORC4, AKR7A2, GATC, RBM18, DNM2, RNF5, DCTN2, NKAPD1, KRTCAP2, FAF1, TRAPPC13, KCMF1, QRSL1, E2F4, CRELD1, H2AZ2, MALSU1, GPATCH4, NDUFA11, RBMX2, HINT1, SMIM20, MRPL57, TXNL1, ELAC2, TRMT61B, SUMO1, ARF1, RAB3GAP1, TMEM126B, FASTKD4, TIPRL, TIMM10, ANKHD1, RALY, RCC1L, MRPL21, OXSR1, LRPAP1, CD2BP2, MSRA, PSMA1, SRSF1, ZFPL1, RBIS, TRAPPC9, SLC7A6OS, DDX19B, CEP63, UBA5, SNF8, POLE3, TMEM120A, PPP1CC, UBE2D4, DPM2, WDR59, ELOA, PSMG4, RNF181, PFDN6, SMIM8, MMUT, MOCS2, RRN3, SCRN3, MCCC1, PPP4R3A, THAP11, PEX14, PPP6R3, COA3, ZFAND2A, SLC35B1, MCRS1, NDUFB9, UBE3C, CAMKMT, YIPF3, CCDC124, DMAC2, ARPC4, EIF3H, UBTF, PBDC1, UBE2E3, KLHDC10, MRPL24, GTF3C6, SF3B6, CCDC47, ECD, KHDRBS1, SNRPA, TANK, TMEM14B, SEC22B, IDH3B, PPP2R1A, MICOS10, UBE2L3, TSLIG2, NEDD8, STK16, TCAIM, PYM1, HAGH, GNPAT, CHTF8, DBR1, PEDS1, SERF2, GORASP1, FNBP4, TOMM7, USP19, MAX, NFX1, HSPBP1, FRG1, UBL7, NOP9, STX5, CAPNS1, TBC1D7, RNF103, EXTL3, CARNMT1, GLYR1, TBC1D13, CRIPT, ELP3, TIMM17B, OSBP, ANAPC15, ATPAF2, DELE1, EIF1, PGGT1B, SMAP1, FAM20B, POP4, ATG13, CWC15, SNX12, GPN3, EIF1AD, COX6A1, AP5M1, TRA2B, PPP1R11, SLIRP, MRPS27, NFKBIB, XPR1, TOMM40, RGP1, DDX46, SPG11, APEH, HADHA, DCTN6, ADIPOR1, PEX13, HCCS, ATPSCKMT, PPP2R5C, ACOX3, GDE1, ZC3H15, PRPF3, OST4, MRPL50, DHX38, SF3A3, ACTR6, HERPUD2, EIF2S2, LTV1, BLOC1S1, MED4, IMMP1L, COMT, MRPS31, RAB21, CMC1, MRPL41, BCCIP, SEL1L, SLC38A2, MRPS7, CHMP2B, CCNT2, OS9, PPCDC, NFS1, NDUFA3, COMMD3, VPS29, DDX28, SUMF2, MRPL2, LSG1, TAF10, NDUFB8, GBF1, RAB18, SCAF1, CELF1, DTD2, MITD1, COX5B, COG4, DYNLRB1, MGAT4B, SUCLG2, PIGBOS1, MAPK1IP1L, DDI2, PMF1, GUF1, RPS19BP1, TIMM17A, SPG7, BCAP31, ACOT13, CIAO1, PAIP1, MRPL58, COPS7A, CDC42, METTL2A, HAUS2, TMUB2, PSMA2, TBCA, FBXL12, DDX49, ESD, AATF, RBFA, BMS1, MTFMT, CTCF, PNPLA8, KMT5B, GON7, ETFB, TPGS1, PPIL2, DENND1A, ZCCHC10, AURKAIP1, FASTKD2, GOLIM4, DHX35, MRFAP1L1, GADD45GIP1, YIPF4, TSNAX, SOD1, PET100, NMRAL1, RRP8, EIF4G2, CLPTM1, EFR3A, LMBRD1, RMDN1, NDUFAF8, MRPL9, PPM1A, CCDC25, PPIG, F8A1, HNRNPH2, FAU, CEBPZOS, RPL7L1, SLC30A9, EXOSC6, TMEM223, KARS1, WASHC2C, SPRYD7, CLPX, TOMM40L, LTAP1, PPTC7, CTDNEP1, RPUSD2, ALG9, ARL16, DGLUCY, TUSC2, COX6B1, DIS3L, FRA10AC1, HNRNPUL2, EEF1AKMT2, MRPL46, STX8, MFSD8, GPATCH2L, SUCLG1, C19orf53, SCAND1, TAX1BP1, SARNP, CHTOP, RAF1, CHMP5, PSMB5, ZFAND2B, CNOT2, PCBD2, MAPK1, THAP4, ERVK3-1, NDUFA9, TOMM70, NDUFA2, GTF3A, ARHGAP5, SP2, ARMC8, PDAP1, IMP4, HARS1, HMCES, TCEANC2, MRPL22, INIP, SAMD1, FAM133B, ATF7, OAZ1, RSRC1, PSMD1, TIMMDC1, NUBP1, RSAD1, DDX42, HMOX2, PIGT, RAB22A, TMEM131, AK2, PTGR2, MRPS14, ISCU, EDC4, SMNDC1, DNAJC19, CRKL, MRPS34, TSN, BIRC2, ATP5MF, PSMB3, QRICH1, ARL5A, BLOC1S4, LSM10, ATP5PO, TIMM21, CCZ1, CHCHD4, NTPCR, RWDD1, ZMAT5, EPS15L1, CAPZA2, WWP2, RAB4A, GPATCH1, VPS25, THAP3, TPI1, NGDN, METAP2, CBR4, SNRPD3, GLOD4, NAA38, ZDHHC6, INTS11, NUDT16L1, NCK1, PARL, HNRNPU, RPS6KB1, LIAS, PMPCA, INTS12, VCPIP1, ZDHHC7, ANAPC5, ANKRD17, NDUFB6, UBC, NDUFC1, COA6, SCAF11, HIKESHI, CPSF7, DNAJC16, ZBED1, RALBP1, LAMTOR1, DDRGK1, FARS2, KRABD5, UCK1, LEPROTL1, MPI, PEX16, MAPKAP1, MMADHC, BTF3, NDUFB10, FAM8A1, NDUFA10, PEX11B, PPP2R5E, VAMP7, CGGBP1, CISD2, NDUFS4, HNRNPH3, POLR2I, ATP6V0B, EIF4E2, PDZD11, MTRF1L, MRPL10, SYF2, PSMC4, BAG1, TRUB2, NOMO2, EIF2A, SNX15, SMIM10L1, HNRNPDL, ZNF622, TMEM41A, AAR2, ZSWIM7, ARFGAP2, TMEM59, CLPP, CHCHD1, SRSF4, GABARAPL2, MRPL35, ZFYVE19, NAA50, YME1L1, SURF6, PLPBP, COX8A, BCKDK, COA8, ERAL1, FAM204A, MTRES1, MMGT1, BCL2L13, EAF1, HPS6, RNF113A, PTPA, ZFYVE1, CDC37, INTS4, DHPS, EIF3K, UQCRQ, SCNM1, PPP6R2, PDPK1, PPIL3, ACOT8, BCAS2, SCYL2, UBE4A, GART, SNX13, SNRPB2, RNF220, RBM39, TXN2, MLH1, XIAP, CCDC28A, BNIP1, KIAA0232, C1QBP, GPN1, TMED10, STRN, PCGF5, PCNP, DHRS4, RHOT1, HINFP, TBC1D23, TOMM22, TRAF6, GFM2, NDUFB5, FAM32A, GFER, NRBF2, CYB5B, DRG2, SF1, RBM17, PSMC1, USP4, C9orf78, SIRT5, DENND10, TRAPPC1, EI24, MYNN, ATP5F1A, PCYT1A, PRKAG1, PCBP1, EID2, MRPL53, NUDC, ETF1, WDR45, COPE, DGCR6L, POLR2J, NMNAT1, EIF4H, C1orf174, TMEM258, NELFB, POLR2K, COMMD9, SELENOK, NOL7, SCYL1, RABL6, SPOUT1, PPIE, SZRD1, USF1, C6orf120, HNRNPF, MTREX, VAC14, CRPPA, ATMIN, SNX17, COQ10B, ABCB7, NDUFC2, NDUFV3, STRAP, DNAJC7, CMC4, TAMM41, GSPT1, RARS2, PITPNA, PA2G4, DNAJC8, TMX2, IMP3, SNX3, SRSF3, MDP1, MED23, XTBD1, PRDX3, FUNDC1, ATP6V1E1, SMIM12, SPCS1, FAM162A, MRPL30, PPP2CA, WDR26, C19orf12, SLTM, EIF3G, ZFP91, SERBP1, UBE2K, FNTA, GABARAP, ATP5PB, TAF12, CCT8, NDUFAF1, SP1, PRKRA, MFSD11, MUL1, ZNF706, NDUFAB1, ATG4A, TMEM242, NUTM2D, RPP25L, MRPS22, TAPT1, STK25, HDGF, YTHDF2, METTL14, UQCRB, NCBP2AS2, GTPBP6, ATP5ME, REPIN1, C1D, NAPA, WDR36, OPA3, U2AF2, ZMPSTE24, PIK3CB, NFU1, COMMD1, NDUFB2, GOLGA7, RAB11B, CYC1, CDK5RAP1, PLEKHA3, PDE12, ARPIN-AP3S2, FN3KRP, HDAC6, SOS2, BECN1, GLO1, SEPHS1, CARS2, VPS28, FASTKD3, TMEM250, PNPO, HNRNPH1, SUPV3L1, BRK1, SAFB, SUPT6H, HIGD1A, PPA2, PIP4P1, SFXN4, DHRSX, MRPL54, STXBP3, BLOC1S6, SUMO3, UBP1, YTHDF1, MIEN1, NDUFB1, ISCA1, TAF5L, PKN2, CNOT8, BABAM1, ZNF830, UBE2H, VTA1, RUFY1, MRPL11, EIF5A, NAP1L4, VTI1A, UBXN2A, R3HCC1, MTRF1, INTS10, ACTR1A, RHBDD1, BROX, PPID, RC3H1, C11orf98, MRPS30, SNAP29, PHPT1, FBXW11, TATDN2, RNF167, EEA1, TRIR, ZNF408, AKAP9, CHUK, TMEM129, NDUFB11, CHMP6, BOLA3, DNAJA2, TMEM230, YJU2, EIF2B1, PSMD13, SNRNP27, COX7A2, EIF2S1, VPS37A, MRPL52, RAB1A, NARS2, CSNK1A1, IK, NFYC, TMEM183A, DPY30, ZNF696, NDUFS2, ATP5MK, NUDT12, URM1, RBM33, DERL1, NARS1, CALCOCO2, MKLN1, SLC35A4, ZNF655, MICU2, ATF1, PSMB4, STEEP1, PSMD4, UQCC4, RTF2, SLC25A26, PTGR3, TBC1D25, TTC9C, RAB7A, PIN4, CDC34, LAMTOR5, PFDN2, ERCC1, ROMO1, NEMF, BCL7B, PRDX5, MRPL40, WBP4, PSEN1, SDHAF1, SRSF10, SSU72, ACOX1, RDH14, CCS, MRPL44, POLR2L, STARD7, GPKOW, ILKAP, PDCD6IP, MON1B, MRPS9, SPTY2D1, CDKN2AIP, PATL1, ASB1, EIF5, MORC3, DARS1, UBXN1, PSMB7, EEF1D, ZCCHC9, JAGN1, RBM48, HDHD5, SPAST, SNRNP35, PSMB1, MTIF2, TNPO3, RIC8A, ZNF592, CTU2, TARDBP, SMG5, RBM8A, FASTKD5, USP33, EEF2, DCTN4, CHMP1A, UFC1, USF2, MTDH, BIVM-ERCC5, OXA1L, AIMP1, LARS2, FBH1, PRADC1, ENDOG, OCIAD1, DNAJC11, MED8, LYRM7, PUM2, STMP1, STX16, WDR45B, BORCS8, GPAT4, TIAL1, LRRC47, AAMP, PET117, NUDT2, SRA1, MED18, PMVK, RRAGA, GNPTAB, ETFRF1, REEP5, TRIM35, MIEF1, HNRNPC, ATP5MC2, SEH1L, MRPS2, SRRM2, UBE2D2, RPL36AL, WDR83OS, TBC1D22A, NSMCE2, CLP1, TEFM, CLK3, RNF20, RB1, WIPI2, GHITM, RIOK3, HYCC1, GTF3C5, CNBP, TTC1, LYRM2, TMA7, GLRX5, COQ5, MRPS28, KEAP1, AHSA1, PSMB2, CEP57, API5, METTL17, ATP6V1D, ABCB10, RBM4, COMMD7, MRPS33, TAF8, APH1A, ECSIT, MED29, THAP12, TRPC4AP, ADCK1, TOMM5, ARID1A, COMMD5, HSBP1, SLC9A8, USP39, SEC24B, DCAF8, NDUFV2, LYPLAL1, TMEM222, TIMM13, SPCS3, MAP3K13, MMP24OS, METTL21A, SMC5, ATP5F1D, USP16, CEPT1, HECTD1, NSRP1, MRPS23, HSP90AA1, ETFBKMT, PI4K2A, TARS1, MRPS18A, GUK1, ZNF672, GET4, NDUFA6, SRP9, MMACHC, CDC26, XRN1, MED6, XKR8, MTIF3, C5orf22, DEPDC5, KAT14, PSME3IP1, CSNK1G3, STOML2, GOLGA1, EIF2B5, TADA2B, PUF60, OPA1, CLTA, AKT1, MED11, LIN7C, BPGM, PSMG2, ASB8, BSDC1, SERINC3, DPM1, FOXJ3, CAB39, HDDC3, DCTN3, NDUFA7, MCOLN1, WBP2, RNF10, COX14, ZC3H7A, DNAJA3, UQCC6, UBA3, FARSA, TRMT10C, SKP1, TIMM22, POP7, TCF25, PRDM10, MRPS10, EXOSC10, ATP6V1F, MRPS5, LARP4B, TIMM9, NANS, JTB, TADA3, TOR1A, PPP6C, SDHC, GPS1, FBXO22, UBE2Q1, ZNF317, EDEM3, UFM1, OSBPL9, TAF13, MAU2, EMD, NOMO1, HUS1, MRPL1, LMBRD2, AP5S1, GOLPH3, HDAC3, KAT2B, MTPAP, SCO1, COPS6, UBQLN4, MRPS26, UFD1, VPS26C, RPE, LSM4, CIAO2B, ELOB, RCHY1, RUNDC1, RNF14, HNRNPA2B1, CHMP2A, COX11, RAB14, ARFRP1, SF3B2, MANEA, OSGEP, CHCHD2, SEC61B, MTMR6, SLC9D1, RTCB, UEVLD, DNAJC13, THOC7, IDH3G, ZNHIT1, LLPH, NDUFB7, RELA, SUPT4H1, ERP44, STAMBP, PFDN1, TMED2, VPS8, SDHB, MRPL13, C1orf52, HNRNPL, POLDIP2, SRP68, BCL7C, DNAJC30, BAD, ANAPC13, ABT1, TACO1, SSR3, MFN2, SCAMP3, TMEM259, NUTF2, TMEM70, ACTR1B, PRPF4, SDHAF3, DVL1, GGNBP2, TATDN3, LARP4, SMDT1, DNAJB12, UFL1, MON1A, DDX41, IFRD2, UBXN4, MICOS13, GLE1, MLF2, COQ3, DICER1, WDR70, SLU7, ACAD9, MRPL51, SNAPIN, SCFD1, PPP2R2D, CNIH1, DAP3, APPL1, DDA1, VIPAS39, SMIM7, PARK7, ATP5MC1, EDF1, ATE1, ATP5MJ, PPIP5K2, NT5DC1, COQ2, ARIH2, COX4I1, CLTB, ATAD1, GPS2, GPALPP1, TFG, CCNT1, ZSWIM1, DTNBP1, TTL, CDC40, COASY, MECR, MED9, YTHDF3, PQBP1, PSMD8, MAD2L1BP, FIZ1, ANAPC11, WDTC1, ZNF326, GPBP1L1, CCDC174, SDHAF2, COX7C, FIBP, TNIP2, TSG101, LRRC57, INTS14, VPS72, TRAPPC2, DUSP3, NDUFB3, UQCRC2, MRPL18, GDI2, APTX, SSNA1, PSMA3, NOA1, RABAC1, STX4, ILRUN, NSMCE4A, ZNF787, UBL5, MPHOSPH10, UBE4B, CWC27, NAIF1, RAD23B, ZNF207, ASNSD1, POP5, LRRC28, SLC30A6, MED24, GOSR2, SPG21, MSH3, NIT2, RNF7, ATP5F1E, TMED7, ABRAXAS2, JOSD2, MED14, PAPOLA, CCDC93, CHPT1, KGD4, TXNL4A, MRPL48, PSMA7, ERGIC2, UBE2E1, ASB7, MTX2, TMEM167B, NTAQ1, THRAP3, RERE, DHX15, STUB1, CHURC1, NDUFS6, KIF5B, ALS2, TRMT2B, PABPN1, LONP1, SUPT7L, MRPS18B, PAF1, TSR3, CHMP4B, NABP2, AFG2B, UTP3, CAPZB, RAB5B, RBX1, MRPS24, DFFA, APIP, ATP5PD, LARP7, ISCA2, ZNHIT3, TPRG1L, TMUB1, GUCD1, HAX1, GFM1, FXR2, PSMD7, REXO4, PRPF18, WAC, UBE3A, USP38, LEMD2, CUL5, RMND5A, EIF2AK1, SRR, WASHC2A, NSUN3, TGDS, SLC25A44, EIF3A, EMC8, MAP2K2, PANK3, PWWP2A, ALG14, PDHX, VPS16, HP1BP3, RPRD1B, SLC25A51, GPI, RBM22, SLC30A5, SEC16A, BRCC3, ANXA7, UBE2V1, UGP2, DNAJC24, HARS2, RPF1, PPP1R2, CUL4A, PCBP2, SUGT1, NSL1, ACP1, BOLA1, UCHL5, VCP, AP3S2, TUFM, MPND, RAB1B, BOLA2B, ATOX1, RIOK2, GPN2, LSM12, STAU2, WWP1, HNRNPAB, POLR2C, MRPL19, WIPF2, ATP5F1C, SMU1, SAR1A, CCNQ, MKNK1, EMC2, RBM34, RBM41, BABAM2, ZMAT2, USP45, SAFB2, UBQLN1, FIG4, WRNIP1, TIMM10B, TMEM9B, TMBIM6, HINT2, GPATCH3, PRORP, C1orf50, PLA2G12A, STX17, RITA1, VPS4B, RHOA, IAH1, SNAPC5, GALK2, MRPL23, DLST, TGOLN2, ATP5MG, KXD1, COX16, TAF15, DESI1, MBD3, HBS1L, UQCRHL, NUDCD2, PRCC, ATP5PF, SUCLA2, POLR3H, UBA52, PHF5A, ATF4, SIRT3, MPC1, NIT1, CRCP, PTGES2, PPM1B, POMP, NDUFA12, EIF3J, EMC4, PTCD3, TPT1, UROS, TMEM126A, IMMT, MRPL28, IBA57, MRPL27, MRPS17, ARL6IP4, AP3D1, UBB, MAFG, TAF11, IER3IP1, DDX23, ZCCHC8, USP24, PIGK, GTF2B, ARPC1A, N4BP2L2, HIGD2A, FEM1C, C11orf58, CLASP1, RTCA, CCDC12, MRPL34, TOMM20, SNX27, TMEM205, PSMC6, ARF5, KPNA6, VAPA, PIH1D1, UBE2F, BRWD1, GNPTG, NDUFAF6, DNAJC17, UBE2B, HSPA9, PSMC2, RPP14, MPLKIP, VPS4A, DDX6, ABITRAM, LTN1, NMT1, SIRAL1, NSFL1C, ASCC2, SF3B5, MRPL55, NUDT19, APOOL, UBL4A, USE1, MCM3AP, C12orf43, ELOC, RAB5A, DOHH, HNRNPK, UQCR10, TXNL4B, ATXN7L3, SYAP1
Column: 41598_2019_54288_MOESM5_ESM.xlsx-Common_Genes_GC_0_2_subsets-elements
Caption: tissue data sets. The data underpinning this plot can be found in Supplementary Table **S4**  Supplementary Table S4

Genes (981): STEEP1, UBB, UBE2L3, PSMB7, UFL1, ASB7, SUGT1, FAM133B, PAPOLA, SNF8, FASTKD3, STX8, RPS6KB1, ASCC2, DNAJC8, PSMB6, WDR26, KHDRBS1, C19orf53, SF3B1, MED14, LEMD2, RAB5C, TRMT10C, PTCD3, CNPPD1, GOLGA1, MLX, SEC61B, RNF4, SLU7, RPF1, NUBP1, ELAC2, LSM10, MYNN, FIBP, DPM1, USP19, ZNF277, HNRNPDL, U2SURP, MED18, MRPS30, COX14, SMIM7, CIRSR, SMIM8, BCAS2, MAP2K2, DEPDC5, TTC9C, THOC7, ZNF317, SLC30A5, PPIE, UBXN1, KARS1, TIAL1, UBP1, NCBP2AS2, MED11, BIRC2, PPA2, C1orf174, SAP30BP, MANEA, TIPRL, DICER1, DELE1, TMEM126A, MAD2L1BP, LRPPRC, UBTF, DAP3, RNF181, CCDC93, EIF3I, WRNIP1, ORC4, NSL1, DNAJC17, MFSD11, MAPKAP1, CUL5, SNRNP35, ABHD13, TXNL4A, MAVS, RCC1L, PGGT1B, TSN, MRPL30, RAF1, BIVM-ERCC5, SMNDC1, HCCS, MRPL58, GSK3A, MRPL44, POP5, BCL2L13, TAF5L, GPN2, MRPL38, HNRNPH3, XRCC6, VPS51, TMEM223, ATG4A, RUFY1, SCNM1, THAP12, ZC3H7A, CDC37, H3-3A, RTRAF, MRPS21, CMC4, TMEM14B, HDDC3, UBA5, GATC, GPALPP1, SMC5, ENOX2, MAGOH, ATF4, CCDC12, BLOC1S4, GTPBP6, GNPAT, CDKN2AIP, IMP3, RBM27, TMEM131, ABI1, BCAP31, SERBP1, U2AF2, SMIM26, POLR2J, NDUFB8, MCM3AP, ARMC8, SLC25A26, OPA1, STXBP3, CCS, RMC1, TAF12, FAM120A, TMA7, WASHC2C, ACP1, USP33, SNRNP48, CEP63, VPS26C, ELOB, MTRF1L, CAB39, CSNK1G3, RHBDD1, YJU2, ECD, ATP5PO, MRPL9, FAM32A, ZNF408, GTF3C5, SNRPA, EIF4E2, LIN7C, WDR70, MED6, CEPT1, CAPZB, IER3IP1, BTF3, SCYL2, CEP57, DHX35, TRUB2, TBC1D22A, DHX38, ARL6IP4, COX7A2L, USP16, BABAM1, SCAF11, EIF4H, CLTA, RNF113A, RBM33, FN3KRP, LLPH, UBE2M, APH1A, ADCK1, PRORP, DYRK1A, PUM1, YIPF3, EIF4EBP2, DENND10, GTF2B, MPND, MRPS7, RC3H1, NMD3, NGDN, SYF2, NDUFV3, UFM1, SUPV3L1, RPRD1B, WDR36, CLK3, SNW1, BCS1L, FIS1, PDS5A, BRK1, MTIF2, UBE2E1, PPIG, COX18, CHMP2A, OSGEP, VPS4B, SPG21, CARNMT1, PSMC2, PRDM10, BAG1, PSMB3, CHMP4B, STMP1, PSMD4, PSMB4, MRPL50, MED4, ACIN1, PMF1, METTL17, MRPL57, CCDC174, PPTC7, PDAP1, PSMC3, PUM2, TSG101, SLC9A8, UBL5, ASB8, HNRNPC, SLC35A4, SCYL1, RMDN1, OS9, YME1L1, MRPL18, TMBIM4, ANAPC5, NFX1, TMEM167B, NDUFS4, MED8, SLC30A6, SP2, MICU2, LSM8, MIEF1, MTFMT, PIGBOS1, CGGBP1, PPP4R2, TMUB2, RBM48, EMC8, WAC, CIAO2B, DDX46, LAMTOR2, CHMP2B, HARS2, DBR1, CARS2, MRPL20, CHCHD1, VPS16, LARP4B, ZNHIT1, FNTA, TRIM35, ZDHHC7, RIOK2, RER1, UCK1, MRPS18C, QRSL1, MRPL2, SF1, APPL1, DNAJA3, TTC1, PMPCA, NDUFB4, RBM4, SEC24B, SRSF11, USP45, TAF11, PNRC2, IDH3G, VPS8, COMMD9, UBR2, GPATCH2L, SFXN4, DARS1, SMU1, PYM1, THRAP3, CNOT8, MRPL48, NOP9, HNRNPA2B1, API5, EEF2, HNRNPH1, SMG5, DNAJB12, SCFD2, VTA1, MRPS5, MRPL53, NDUFB6, SDHAF1, NSMCE2, RTF2, EIF5, HBS1L, SRRM2, DLST, SAP18, PPP2CA, SF3A3, DDX28, COX6B1, PSMA1, EEF1D, COPS6, ZNF655, EIF2A, EIF1, MED23, C1D, SF3B2, SEC13, STRN, AFG2B, C9orf78, PSMB2, KGD4, ZBED1, PPIL3, STARD7, PWWP2A, FBXO48, IFRD2, MACO1, PCBP2, PPIL2, TMEM11, PRPF4, SLTM, HARS1, HINFP, SPTY2D1, PSMG4, EAPP, CCNT1, AKT1S1, CHAMP1, PMPCB, SRP68, MSH3, MAF1, TUFM, SCFD1, KRTCAP2, ZNF622, RAB2A, TIMM10, ACTR1B, MED24, CLPX, ABRAXAS2, MRPL28, FASTKD2, TNKS2, MTREX, LRRC57, RBM22, TMEM219, HNRNPM, SAFB, ATP5PD, TMEM203, STX5, DNM2, TIMM9, COX15, NMT1, FUNDC1, CRCP, RHOA, MAX, THAP4, FBXO9, MRPL11, TNPO3, ATPAF2, CHMP6, RAB3GAP1, COX4I1, ANKHD1, HPS6, HADHA, CIZ1, UBA3, RSRC1, FAF1, PPP4R3B, MRPS22, PATL1, ZDHHC6, TRPC4AP, HNRNPF, NELFB, PPP6R3, ZNHIT3, RBM34, DMAC2, TIMM8B, DHX8, XRN1, MITD1, PRCC, LRRC47, KMT5B, BRD7, SRSF4, SERF2, CLPP, AAMP, COASY, USF1, ABT1, GPN1, TANK, SPOUT1, RWDD1, TRMT61B, EMD, OTUD5, DTNBP1, ALG11, FOXRED1, ATF7, MRPL46, ATE1, TXN2, PHF5A, DRG2, ERVK3-1, YTHDF3, MRPL27, IK, NRBF2, SPAG7, ZC3H15, SELENOS, HERPUD2, MRPS24, SNX3, EDF1, LSG1, FNBP4, CHTF8, COQ2, TRMT2B, SAFB2, NDUFA13, MUL1, NAA38, UBE2D3, PCBD2, ARF1, PSMB1, ATP5MC2, MRPS2, INO80, VDAC2, MKNK1, CCNT2, PPP2R5C, MFSD8, ARPIN-AP3S2, TSLIG2, MRPS9, TNIP2, ZSWIM1, UBQLN1, OSBP, SMUG1, COX7C, FBXW2, EIF2B5, RAB14, AAR2, CIAO3, TEFM, DCAF11, OXSR1, SRSF3, POLR2L, WDR59, RBIS, UBE2V1, ATXN7L3, SMIM12, POLR2C, CHURC1, RBFA, PFDN6, RETREG3, GPATCH3, CMC1, CHTOP, NDUFB11, WDR83OS, UBL7, STX17, GLE1, ERP29, MARK3, MRPL54, GLYR1, CWC22, RABEPK, OXSM, CLP1, GHITM, INTS11, EWSR1, UBE3A, ZCCHC8, BLOC1S6, TATDN2, RAB21, BCCIP, EIF3K, ELP4, THAP1, FBH1, TGOLN2, CTCF, UBOX5, BCL7C, ATP5MG, PSMG2, RPP14, GFM1, PABPN1, EEF1AKMT2, RABL6, METAP2, B4GALT7, CTNNBL1, DEDD, MRPL1, NCK1, MRPS31, ARID1A, LSM3, RIC8A, EIF2B1, DDX23, COMMD3, C1orf50, EXOSC1, CEP104, PDCD10, ABCB10, DDX42, RNASEK, RPE, SNX17, RRN3, GGNBP2, MRPL22, E2F4, MAEA, CRIPT, CUL4A, APEH, HNRNPU, STOML2, UBE3B, MCRS1, TRAPPC1, ZNF706, APIP, CRKL, ZNF592, MRM3, SF3B6, TOX4, UTP3, COX16, MTRES1, PSMA2, LTV1, DDX19B, MRPL10, KLHDC4, GDI2, VAMP7, ABCB7, SPG7, PPM1B, DDI2, CDC42, NAIF1, SCO1, ATP5MJ, TMEM259, DHPS, CCZ1, METTL14, CHMP1B, PPP4R3A, TMEM242, CTDNEP1, PDE12, SUPT6H, ZFAND2B, ARMH3, DCTN3, SNX15, NOL7, VAPA, WASHC2A, PCBP1, IDH3B, SURF1, UBE2F, MORC3, ZMAT2, TSLIG1, RSAD1, PFDN1, HNRNPD, C11orf58, TGDS, YTHDF2, PDCD6IP, MRPS18B, XKR8, HNRNPUL1, PPCDC, KRABD5, C6orf120, PQBP1, YTHDF1, GLOD4, DCAF8, TMEM183A, RBM15B, ZFPL1, SARNP, TMEM186, ALG9, HDAC3, UBL4A, ZNF326, R3HCC1, UPF2, OTUB1, WWP2, SPCS1, POLDIP2, ADIPOR1, BET1L, PSMC1, BLOC1S1, ARFGAP2, JAGN1, TRA2B, INIP, USP39, STK16, FRG1, TARDBP, CHRAC1, TCF25, DUT, RTCA, MRPS16, BSDC1, WBP4, COQ5, TBCA, FOXJ3, CINP, NOAZFP, TIMM21, CEBPZOS, NME6, MRPL23, GPBP1L1, TIMM22, RPUSD2, UBE2Q1, KDM4C, TIMM10B, TRAPPC2, NDUFS3, VPS29, ILKAP, PSMD7, TAF15, MRPS18A, C9orf85, NDUFA10, IMMT, EMC3, SUPT7L, TTF1, MTIF3, EDC4, CHCHD4, MRPL21, NFYC, COPS5, AK2, TPT1, ARAF, ENSA, NKAPD1, LARP7, MTPAP, EIF5A, RNF167, ZFYVE19, TADA2B, STX16, RAB10, THAP11, ZNF207, WIPF2, GBF1, PCYT1A, RARS2, SF3B5, DDX6, EIF1AD, ATF1, SLC25A46, SUMO1, OVCA2, TOMM70, MAPKAPK5, VCP, BMS1, RBM41, RAB7A, ZNF143, PRKAG1, UBE4B, SNX12, AATF, VPS25, GPS2, SP1, PPP6C, ZSWIM7, PBDC1, STX4, CWC15, PSMC6, UQCR10, PSMD8, NSRP1, TAMM41, TMEM14C, TENT2, CPSF7, TAB2, TUBGCP4, DDX41, CDK5RAP1, PKN2, RRP8, PRPF3, SNRPD3, YY1, CHUK, RBM39, NFU1, RPL36AL, NEMF, IBA57, LAMTOR1, DHX15, EEF1G, NDUFB5, COMMD1, AIMP1, AK6, PIH1D1, CTDSP2, PARL, SDHB, IWS1, JTB, HNRNPL, BECN1, RNF7, ZCCHC10, DNAJC11, EIF3H, SRSF1, ANAPC15, TRAPPC11, MPHOSPH10, TRAF6, ZNF830, INTS4, INTS12, HIGD2A, GNG5, MPLKIP, BRCC3, RAB1A, FBXL12, MLH1, LAMTOR5, MRPS27, CNBP, KXD1, SYAP1, RBX1, CNOT2, HECTD1, STAMBP, SEC22B, EIF3J, VTI1A, TAF10, RBMX2, HNRNPK, ABHD18, UBA52, OST4, NSMCE4A, CDC26, UBC, PIP4P1, MMGT1, TOR1A, PARK7, RPUSD4, FAU, NDUFV2, DNAJC13, SEH1L, RELA, GUCD1, RAB1B, SDHAF2, YIPF4, N4BP2L2, FARS2, EMC4, SLC7A6OS, SDF4, MRPL35, RBM17, RMND5A, FASTKD5, TOMM22, NDUFA12, SUPT4H1, GABARAP, GPKOW, BOLA3, PPIP5K2, SEC16A, MAU2, SNU13, VIPAS39, ERAL1, HNRNPUL2, ZCCHC9, POLE3, THAP3, MTRF1, CWC27, INTS14, MRPL16, RTCB, COPE, PRPF18, LAMTOR3, SSU72, WDR33, F8A1, MRPL37, GPATCH1, NCOR1, PCNP, ISY1, SPCS3, UBE2R2, GOSR2, TOMM5, SPG11, MMADHC, COX6A1, URM1, TAF8, SRSF10, EIF3A, GEMIN7, PSEN1, HP1BP3, PAF1, TRIR, UBE4A, NDUFA2, USP4, EXOSC10, SELENOK, TBC1D25, PSMF1, IREB2, RDH14, PPID, FAM204A, UXT, OXA1L, RNF10, MAIP1, FLII, C2orf68, EPS15L1, SAR1A, VPS28, QRICH1, ARPC4, USP24, NOA1, RALY, SNRPB2, MAPK1IP1L, REXO4, PPP1R2, APTX, NABP2, CHCHD2, EIF3G, INTS10, NAA60, NSUN3, IARS2, CDC40, SZRD1
Column: 41598_2019_54288_MOESM5_ESM.xlsx-Common_Genes_GC_0_2_subsets-HPAT_1
Caption: tissue data sets. The data underpinning this plot can be found in Supplementary Table **S4**  Supplementary Table S4

Paper: PMC6884504 (part 1 of 2)
